Paper: PMC8407541
Gene lists read by software from the paper's tables and supplementary files (Rummagene). Names were converted to human gene symbols, whatever the organism studied; row order is not kept.

Column: pmed.1003732.s011.xlsx-Sheet1-S3_Table_Genes_fully_or_partially_covered_in_the_TMB_panel
Caption: S2 and **S3**  Genes fully or partially covered in the TMB panel.TMB, tumor mutational burden.(XLSX)  Click here for additional data file
Genes (50): ABCA6 ABCC5 ACAA1 ACP3 ACTL8 ADAMTS12 ADAMTS16 ADRA1A AHR AKT1 ALAS1 ALDH16A1 ALYREF AMACR AMIGO3 ANAPC11 ANKRD28 ANO4 APOA4 AQP7 ARHGEF16 ARID1A ARID4A ASH1L ASIC2 ASXL2 ATM ATP10A ATP8B4 ATR ATXN2L AUTS2 BCAS3 BCL2L1 BIRC6 BMS1 BPIFB4 BRAF BRCA1 BRCA2 BRINP3 BRIP1 BRMS1 BTG2 C10orf90 C11orf16 C11orf65 C12orf43 CCDC9B KICS2

Column: pmed.1003732.s011.xlsx-Sheet1-Unnamed_1
Caption: S2 and **S3**  Genes fully or partially covered in the TMB panel.TMB, tumor mutational burden.(XLSX)  Click here for additional data file
Genes (50): C1QTNF1 C3orf70 CACNA1A CACNA2D4 CACNG4 CADM2 CARD11 CARD14 CBLB CCND1 CCND3 CCNE1 CCR5 CD1D CD5L CD86 CDC27 CDH1 CDH10 CDH6 CDK12 CDK6 CDKN1A CDKN2A CDKN2B CEP63 CEP89 CFAP184 CFAP210 CFL1 CHD2 CLASP2 CLCNKB CLIP1 CLVS2 CNKSR3 CNTN1 CNTN6 CNTNAP1 COL11A2 COL1A2 COL6A3 DIPK2A DNAAF8 FAM194C IHO1 ITPRID1 QNG1 RMP64 TRMO

Column: pmed.1003732.s011.xlsx-Sheet1-Unnamed_2
Caption: S2 and **S3**  Genes fully or partially covered in the TMB panel.TMB, tumor mutational burden.(XLSX)  Click here for additional data file
Genes (50): COLGALT2 COPB2 COPG1 CPD CPSF6 CRB1 CREBBP CRTC2 CRYAB CSN3 CSPG5 CTNNA2 CTNNB1 CTNND2 CTTN CUBN CUL1 CYP7A1 DACH1 DCAF12L2 DCAF4L2 DDX42 DGCR8 DGKG DHPS DICER1 DIDO1 DLC1 DLEC1 DLGAP1 DLGAP5 DNAH10 DNAH11 DNAH5 DNTT DOP1B DPYS DSC1 DTX1 E2F3 EEF1B2 EFCAB5 EGFR EIF6 ELF3 EMILIN2 EP300 EPHA3 EPHB4 ERBB2

Column: pmed.1003732.s011.xlsx-Sheet1-Unnamed_3
Caption: S2 and **S3**  Genes fully or partially covered in the TMB panel.TMB, tumor mutational burden.(XLSX)  Click here for additional data file
Genes (50): ERBB3 ERBB4 ERCC2 ERCC5 FANCC FANCM FBXL7 FBXO42 FBXW7 FCRL3 FERD3L FETUB FFAR4 FGFR1 FGFR2 FGFR3 FLRT2 FOXA1 FOXA3 FOXQ1 FURIN FZD6 GABRA1 GABRB1 GABRG1 GALNT8 GALR2 GAREM1 GARIN1B GARIN4 GATA3 GCNT2 GEMIN2 GHSR GLI3 GMPPB GNA13 GNAT1 GNGT1 GOLGA1 GPC5 GPC6 GRIK3 GRM7 GSS GTPBP8 GUCY1A1 GYS1 H1-8 HARBI1

Column: pmed.1003732.s011.xlsx-Sheet1-Unnamed_4
Caption: S2 and **S3**  Genes fully or partially covered in the TMB panel.TMB, tumor mutational burden.(XLSX)  Click here for additional data file
Genes (46): H1-2 H1-4 H1-5 H2AC11 H2AC15 H2BC12 H2BC9 H3C10 H3C11 H3C2 H3C7 H4C13 H4C4 H4C9 HCN1 HECW1 HELZ HERC1 HEXIM1 HHIP HHLA2 HLA-A HLA-DQB2 HNRNPA2B1 HOXA13 HOXA7 HOXB1 HOXB3 HOXB4 HRAS HRH1 HSPB2 HTR1A HTRA2 ID1 IDH1 IDH2 IKZF2 IRX1 ITGA3 ITIH3 JAK2 KARS1 KCNA1 KCNB2 KCND2

Column: pmed.1003732.s011.xlsx-Sheet1-Unnamed_5
Caption: S2 and **S3**  Genes fully or partially covered in the TMB panel.TMB, tumor mutational burden.(XLSX)  Click here for additional data file
Genes (47): BLTP2 KATNIP KCNH6 KCTD19 KDM3A KDM6A KLF5 KLF6 KMT2C KMT2D KRAS KRIT1 LAX1 LHFPL5 LILRA2 LILRB4 LIPH LPAR6 LRGUK LRRC7 LRRK2 LRRN1 LRRTM1 LRTM2 MAGI1 MAGI2 MAP1LC3A MAPK8 MAPKAPK3 MARCHF1 MB21D2 MCL1 MCM7 MDM2 MED12 MED13 MET METTL3 MGAT5B MIOS MLIP MMP25 MMP9 MOCS1 MPHOSPH8 MROH2B MRPS22

Column: pmed.1003732.s011.xlsx-Sheet1-Unnamed_6
Caption: S2 and **S3**  Genes fully or partially covered in the TMB panel.TMB, tumor mutational burden.(XLSX)  Click here for additional data file
Genes (50): MS4A3 MTAP MTOR MYC MYCL MYF5 MYH3 MYH7 MYO3A NAB2 NACA2 NANOS3 NCKAP5 NCOR1 NDUFAF6 NEURL4 NF1 NFE2L2 NKIRAS2 NKTR NKX2-2 NLRP8 NOM1 NOS3 NOTCH4 NR1D2 NRAS NRG3 NUTM1 OTOF PAIP1 PCDH10 PCDH17 PCDH9 PCDHA1 PCDHA10 PCDHA11 PCDHA12 PCDHA2 PCDHA3 PCDHA4 PCDHA5 PCDHA6 PCDHA7 PCDHA8 PCDHA9 PCDHGA1 PCDHGA2 PCDHGA3 PCDHGA4

Column: pmed.1003732.s011.xlsx-Sheet1-Unnamed_7
Caption: S2 and **S3**  Genes fully or partially covered in the TMB panel.TMB, tumor mutational burden.(XLSX)  Click here for additional data file
Genes (50): CAVIN1 CFAP221 DISP3 NECTIN4 PCDHGA5 PCDHGB1 PCDHGB2 PCF11 PCK1 PCSK6 PDE1C PDE3A PDE4DIP PEG3 PGAP3 PHACTR1 PHLDA3 PIGS PIK3CA PKHD1 PKHD1L1 PLAUR PLEKHA7 PLEKHS1 POLDIP2 POLE POLN POM121L12 POT1 PPARG PPCS PPP2R1B PRICKLE1 PRKAA2 PRMT8 PSD2 PSPH PTEN PTPN22 PTPN9 PTPRK PXDN PXDNL PYDC1 RAB11FIP2 RAD51C RARG RB1 RBM10 RBM26

Column: pmed.1003732.s011.xlsx-Sheet1-Unnamed_8
Caption: S2 and **S3**  Genes fully or partially covered in the TMB panel.TMB, tumor mutational burden.(XLSX)  Click here for additional data file
Genes (50): RBM47 RBP4 RECQL4 RECQL5 RHOA RHOB RHOU RIPK4 RIT2 RNASE3 RNF10 RNF111 RNF123 RNF213 RNF216 RNF220 ROBO2 RTN4RL2 RUSC1 RXRA RYR2 S1PR1 SAMD4B SATB2 SCAMP3 SCN4A SEMA3D SERPINA12 SF3B1 SGO1 SHOX2 SIGLEC8 SLAMF1 SLC22A12 SLC32A1 SLC38A2 SLC6A15 SLC6A20 SLTM SMARCA2 SMARCA4 SNX22 SNX32 SOX4 SOX5 SPEG SPSB2 SPTAN1 STAG2 SUCNR1

Column: pmed.1003732.s011.xlsx-Sheet1-Unnamed_9
Caption: S2 and **S3**  Genes fully or partially covered in the TMB panel.TMB, tumor mutational burden.(XLSX)  Click here for additional data file
Genes (50): CFAP70 SUMF1 SYNE1 SYNE2 SYT10 SYT15 TADA2B TBC1D12 TBC1D16 TBKBP1 TBXT TCFL5 TENM3 TERT TFEC TFPI2 TGIF2LX THAP2 THSD7B TIE1 TMCO2 TMCO4 TMEM131 TMEM143 TMEM200A TNXB TOX4 TP53 TP53INP1 TP63 TPRG1 TRHR TRIM42 TRIM72 TRPC4 TRPS1 TSC1 TSHZ3 TTC19 TUBGCP2 TXNIP UBL4A UPF2 UVSSA VANGL1 VAT1 VCAM1 VSX1 VWA8 VWF

Column: pmed.1003732.s011.xlsx-Sheet1-Unnamed_10
Caption: S2 and **S3**  Genes fully or partially covered in the TMB panel.TMB, tumor mutational burden.(XLSX)  Click here for additional data file
Genes (36): WAC WDR64 WNT7A XKR7 YAE1 YAP1 YWHAZ ZACN ZBTB22 ZBTB45 ZBTB7B ZFC3H1 ZFHX4 ZFP36L1 ZFP36L2 ZFYVE1 ZFYVE9 ZIC1 ZIM2 ZIM3 ZNF263 ZNF276 ZNF277 ZNF385D ZNF394 ZNF423 ZNF445 ZNF511 ZNF536 ZNF608 ZNF620 ZNF671 ZNF703 ZNF789 ZSCAN22 ZZEF1

Column: pmed.1003732.s015.xlsx-Sheet1-Unnamed_2
Caption: **S7 Table**  Mutational concordance between tumor tissue and urine cfDNA.cfDNA, cell-free DNA.(XLSX)  Click here for additional data file
Genes (7): ARID1A KLF5 KMT2D RXRA TBC1D12 TERT TP53

Column: pmed.1003732.s016.xlsx-Sheet1-Unnamed_2
Caption: **S8 Table**  Mutations detected at the preoperative MRD time point in urine using the MRD panel.MRD, minimal residual disease.(XLSX)  Click here for additional data file
Genes (16): ARID1A ATM BRCA2 CDKN1A ERCC2 FOXQ1 KDM6A KLF5 KMT2D PIK3CA PLEKHS1 RXRA TBC1D12 TERT TP53 TSC1

Column: pmed.1003732.s010.xlsx-Sheet1-Unnamed_0
Caption: **S2**  Genes fully or partially covered in the MRD panel.MRD, minimal residual disease.(XLSX)  Click here for additional data file
Genes (9): ARID1A ASXL2 ATM ATR BRCA1 BRCA2 BTG2 CCND1 CCND3

Column: pmed.1003732.s010.xlsx-Sheet1-Unnamed_1
Caption: **S2**  Genes fully or partially covered in the MRD panel.MRD, minimal residual disease.(XLSX)  Click here for additional data file
Genes (9): CDKN1A CDKN2A CREBBP ELF3 EP300 ERBB2 ERBB3 ERBB4 ERCC2

Column: pmed.1003732.s010.xlsx-Sheet1-Unnamed_2
Caption: **S2**  Genes fully or partially covered in the MRD panel.MRD, minimal residual disease.(XLSX)  Click here for additional data file
Genes (9): ERCC5 FANCC FBXW7 FGFR3 FOXA1 FOXQ1 HRAS KDM6A KLF5

Column: pmed.1003732.s010.xlsx-Sheet1-Unnamed_3
Caption: **S2**  Genes fully or partially covered in the MRD panel.MRD, minimal residual disease.(XLSX)  Click here for additional data file
Genes (9): KMT2C KMT2D KRAS MDM2 NF1 NFE2L2 PAIP1 PIK3CA PLEKHS1

Column: pmed.1003732.s010.xlsx-Sheet1-Unnamed_4
Caption: **S2**  Genes fully or partially covered in the MRD panel.MRD, minimal residual disease.(XLSX)  Click here for additional data file
Genes (9): POLE RB1 RHOA RHOB RXRA SPTAN1 STAG2 TBC1D12 TERT

Column: pmed.1003732.s019.xlsx-Sheet1-Unnamed_2
Caption: **S11 Table**  Serial monitoring of utDNA on neoadjuvant chemotherapy.utDNA, urine tumor DNA.(XLSX)  Click here for additional data file
Genes (9): ARID1A ERBB2 ERCC2 FGFR3 KMT2D PIK3CA PLEKHS1 TERT TP53
